Source: Rummagene, which extracts columns of genes from supplementary tables. Genes are given as human symbols even where the study used another organism, and not in the table's order.

Genes (16): LRP4, RYK, STMN2, FGF21, DIP2C, EXOC4, MAP2K6, MN1, MRPS5, GC, RSAD2, GHR, DGKH, ABCC9, FGF23, ALDH9A1
Column: fgene-15-1478788.nxml-TABLE_4-Genes

Genes (18): PDE4B, CSN1S1, SULT1B1, DNAI4, TRAF3, FAM107A, DYNLT5, SULT1E1, ADAMTS3, MIER1, RCOR1, FAM3D, INSL5, GC, SGIP1, NPFFR2, PTPRB, PTPRR
Column: Table2.xlsx-BCS-GENE-gene_name

Genes (36): ALDH9A1, OXCT1, NNT, TDRD15, C6, C7, RECQL, BTBD16, GHR, RPL37, C2CD5, PDE10A, PLCXD3, KLHL29, MROH2B, IQSEC1, SOX5, PYROXD1, PAIP1, FBXO4, TMCO1, TACC2, ABCC9, GYS2, AZIN1, TTC33, ATAD2B, ATP6V1C1, SPX, GOLT1B, MGST3, PRKAA1, KCNJ8, RIMOC1, PTGER4, CARD6
Column: Table2.xlsx-BODY_DEPTH-GENE-gene_name

Genes (40): NAA38, KCTD11, SPEM1, CIMAP1C, CHRNB1, EFNB3, TP53, MTSS2, CLDN7, NEURL4, NLGN2, TMEM88, CHD3, DDX4, SPEM2, ZBTB4, IL6ST, IL34, KDM6B, TNK1, TMEM256, POLR2A, TMEM95, DEPDC1B, YBX2, SF3B3, VAC14, GPS2, PLSCR3, ELOVL7, PDE4D, EIF5A, DNAH2, CTDNEP1, WRAP53, ELP5, CYB5D1, TMEM102, SLC2A4, IL31RA
Column: Table2.xlsx-BONE_QUALITY-GENE-gene_name

Genes (23): FTMT, KCNIP3, PROM2, MTA3, MRPS5, ZFP36L2, SLC5A10, GPAT2, FAHD2A, THADA, SACK1G, CTNNA3, GRAP, LRRTM3, MFAP4, B9D1, EPN2, OXER1, MAPK7, PKDCC, ZNF514, RNF112, HAAO
Column: Table2.xlsx-CHEST_WIDTH-GENE-gene_name

Genes (26): DDX4, LHPP, HNMT, ITGA1, FIS1, ZNHIT1, TDRD7, TSTD2, DAPK1, PLOD3, MOCS2, TMOD1, STX8, SLC38A9, ERCC6L2, IFT22, PTCH1, NTRK2, IL31RA, NTN1, COL26A1, NCBP1, CLDN15, ZNF484, FAM53B, ITGA2
Column: Table2.xlsx-DC-GENE-gene_name

Genes (46): SPIB, ARFGAP1, SPHK2, BHLHE23, MAMSTR, PPP1R15A, KCNC3, POLD1, FGF21, DBP, LRRC4B, YTHDF1, ZMYND11, RUVBL2, MN1, FUT2, PLEKHA4, NTN5, JOSD2, SLC17A9, MYBPC2, DHDH, NAPSA, NR1H2, GARIN5A, NUCB1, EMC10, CA11, KCNA7, TULP2, HSD17B14, DIP2C, BAX, PPM1B, LHB, NTF4, GYS1, FUT1, BCAT2, BIRC7, COL20A1, RASIP1, FTL, IZUMO1, CHRNA4, HAO1
Column: Table2.xlsx-FEET_LEGS-GENE-gene_name

Genes (12): OR4N2, AKAP11, OR4K3, OR4Q2, PCTP, OR4K15, OR4K5, OR4K1, OR4K2, OR4K14, OR4N4, DGKH
Column: Table2.xlsx-FOOT_ANGLE-GENE-gene_name

Genes (20): SEC22A, PPWD1, ADAMTS6, CSTPP1, SHPRH, SREK1IP1, ADCY5, KLHL1, ERBIN, CMPK2, TRIM23, SHISAL2B, TRAPPC13, RSAD2, SREK1, CENPK, RGS7BP, LRP4, GRM1, SGTB
Column: Table2.xlsx-HEEL_DEPTH-GENE-gene_name

Genes (8): PSMD5, MEGF9, B3GALT9, PHF19, GNG12, PDGFC, GADD45A, FBXW2
Column: Table2.xlsx-HEIGHT_AT_FRONT_END-GENE-gene_name

Genes (8): GFRAL, FGF23, CCND2, HMGCLL1, TIGAR, FGF6, HCRTR2, PUM2
Column: Table2.xlsx-LOCOMOTION-GENE-gene_name

Genes (13): PTP4A1, PHF21A, RASGEF1C, PRDM11, EXOC4, CRY2, PEX16, RASGEF1B, RNF130, SYT13, SLC35C1, MAPK8IP1, LARGE2
Column: Table2.xlsx-REAR_LEG_REAR_VIEW-GENE-gene_name

Genes (14): QSER1, ABCA5, ABCA6, CSTF3, CACNG3, PDGFC, DCDC1, SH3BGRL2, ABCA10, PRKCB, MAP2K6, DEPDC7, RYK, TCP11L1
Column: Table2.xlsx-REAR_LEG_SIDE_VIEW-GENE-gene_name

Genes (19): CDC42EP1, GGA1, FUT8, ANKRD54, NOL12, TUBA8, GALR3, LGALS1, EIF3L, PEX26, KCNH8, MICAL3, DICER1, TRIOBP, CLMN, GCAT, LGALS2, MICALL1, SH3BP1
Column: Table2.xlsx-STATURE-GENE-gene_name

Paper: PMC11540798
